Paper: PMC9148178
Gene lists read by software from the paper's tables and supplementary files (Rummagene). Names were converted to human gene symbols, whatever the organism studied; row order is not kept.

Column: copd-17-1219.nxml--Gene_Symbol
Caption: 15 differentially expressed FRGs were discovered including 11 upregulated genes and 4 downregulated genes (**Table 1**)  The Differentially Expressed FRGs in COPD Group Compared with Normal GroupIL6ATMTNFAIP3SLC7A5HIF1ACDKN1APTGS2HMOX1ATF3GDF15PMLENPP2MYBTGFBR1IL33
Genes (15): ATF3, IL33, CDKN1A, PML, MYB, HMOX1, TGFBR1, IL6, HIF1A, ENPP2, GDF15, SLC7A5, PTGS2, ATM, TNFAIP3
